Gene lists read by software from the paper's tables and supplementary files (Rummagene). Names were converted to human gene symbols, whatever the organism studied; row order is not kept.

Genes (28): CIT, CENPE, WDFY3, CEP152, TRAPPC14, CDK5RAP2, CEP135, ZNF335, PHC1, MCPH1, NUP37, STIL, CDK6, ASPM, LMNB1, CPAP, SASS6, COPB2, ANKLE2, MFSD2A, NCAPD3, NCAPD2, LMNB2, RRP7A, BUB1, PDCD6IP, NCAPH, KIF14
Column: mmc1.docx-0-Disorder

Genes (18): MFSD2A, BUB1, LMNB1, PDCD6IP, NCAPH, CEP135, CENPE, ASPM, KIF14, ANKLE2, KNL1, CPAP, CIT, WDFY3, WDR62, NUP37, CDK5RAP2, MCPH1
Column: mmc1.docx-0-genes

Paper: PMC11137353
